Paper: PMC4243195
Source: Rummagene, which extracts columns of genes from supplementary tables. Genes are given as human symbols even where the study used another organism, and not in the table's order.

Column: 13059_2014_500_MOESM5_ESM.csv--ALDOA
Genes (1639): AACS, ABCA1, ABCB1, ABCB11, ABCE1, ABCG2, ABHD17C, ABHD5, ABL1, ABRACL, ACAA2, ACBD3, ACP1, ACSL4, ACTA2, ACTB, ACTN1, ACTR1A, ACTR2, ACTR8, ACVR1, ACVR1B, ACVR1C, ACVR2A, ACVR2B, ADAM10, ADAM17, ADAM9, ADAMTS1, ADAMTS9, ADAR, ADCY6, ADIPOR2, ADORA2B, AFF1, AGO1, AGO2, AGO3, AGO4, AGTR1, AHR, AHRR, AK2, AKAP12, AKR1B10, AKT1, AKT2, AKT3, ALDH3A1, ALDH9A1, ALOX5AP, ALPG, ALPL, ANAPC16, ANG, ANK2, ANKIB1, ANKRD13B, ANKRD27, ANKRD29, ANKRD52, ANP32A, ANXA1, ANXA11, ANXA8L1, AP1G1, AP1M2, AP1S2, AP2M1, AP3M2, APAF1, APC, APEX2, API5, APP, AQP4, AR, ARAF, ARCN1, ARF3, ARF4, ARFIP1, ARHGAP12, ARHGAP19, ARHGAP29, ARHGAP32, ARHGDIA, ARHGEF1, ARHGEF18, ARHGEF3, ARID2, ARID3B, ARID4B, ARIH2, ARL15, ARL2, ARL6IP5, ARPC1B, ARPC5, ARPC5L, ARRDC1, ASF1B, ASPRV1, ASXL2, ATAT1, ATF4, ATF6, ATG2B, ATM, ATOH8, ATP11A, ATP1A2, ATP2B1, ATP5F1B, ATP6V0E1, ATP6V1B2, ATXN1, AURKB, AVEN, AXIN2, AXL, B3GALT4, B4GALT1, BACE1, BACH1, BACH2, BAK1, BAMBI, BAP1, BASP1, BAX, BAZ1A, BBC3, BCL2, BCL2L1, BCL2L11, BCL2L2, BCL3, BCL7A, BCLAF1, BDNF, BECN1, BIRC2, BIRC5, BIRC6, BLCAP, BLMH, BLOC1S6, BMAL1, BMF, BMI1, BMP1, BMP2K, BMP7, BMPR1B, BMPR2, BNIP2, BNIP3, BNIP3L, BRAP, BRCA1, BRCA2, BRD3, BRD7, BRPF3, BTG2, BTG3, BTRC, BUB1, C11orf58, C11orf65, C1QBP, C1orf56, C3orf18, CAB39, CACNA1C, CADM1, CAMTA1, CAND1, CAP1, CAPRIN1, CAPRIN2, CARD11, CARD8, CARHSP1, CASP3, CASP6, CASP7, CASP8AP2, CASP9, CASR, CAT, CAV1, CAV2, CBFB, CBLN2, CBR4, CBX7, CCDC25, CCDC43, CCKBR, CCL1, CCL2, CCL20, CCL22, CCL26, CCL4, CCL8, CCN1, CCN2, CCN5, CCNA1, CCNA2, CCNB1, CCND1, CCND2, CCND3, CCNE1, CCNF, CCNG1, CCNJ, CCNT1, CCP110, CCR1, CCSAP, CD164, CD24, CD274, CD276, CD34, CD40LG, CD44, CD59, CD68, CD83, CD9, CDC14B, CDC25A, CDC25B, CDC25C, CDC34, CDC40, CDC42, CDC6, CDC7, CDCA4, CDCA5, CDCA7, CDCA7L, CDH1, CDH11, CDH2, CDK1, CDK13, CDK14, CDK19, CDK2, CDK4, CDK5RAP3, CDK6, CDK8, CDKL2, CDKN1A, CDKN1B, CDKN1C, CDKN2A, CDKN2C, CDKN3, CDX2, CEBPA, CEBPB, CEBPG, CELSR2, CEMIP2, CENPF, CEP19, CEP63, CEP83, CERS2, CFH, CFL2, CFLAR, CFTR, CHD4, CHD9, CHFR, CHMP2B, CHODL, CHP1, CHRM1, CHST11, CHST14, CHSY1, CHUK, CIAPIN1, CLCN3, CLDN18, CLDND1, CLIC4, CLINT1, CLOCK, CMTM4, CNN3, CNOT6, COL13A1, COL15A1, COL1A1, COL1A2, COL21A1, COL2A1, COL3A1, COL4A1, COL4A2, COL5A3, COL7A1, COPS6, COPS8, CORO1A, CORO2B, COXFA4, CPAP, CPEB2, CPEB3, CPEB4, CPNE3, CREB1, CREB5, CREBBP, CREBL2, CREG1, CRHBP, CRIM1, CRK, CRKL, CS, CSF1, CSHL1, CSNK1A1, CSNK2A1, CTBP1, CTCF, CTDSP1, CTDSP2, CTLA4, CTNNB1, CTNNBIP1, CTNND1, CTSC, CUL2, CUL5, CUX1, CXCL12, CXCL8, CXCR4, CYB5R4, CYLD, CYP19A1, CYP1A1, CYP1B1, CYP24A1, CYP2J2, CYP2U1, CYP7A1, CYP8B1, DACT3, DAD1, DAXX, DBI, DCTD, DCX, DDAH1, DDIT4, DDR1, DDX5, DDX6, DENND10, DEPDC1, DERL1, DFFB, DGAT1, DHCR24, DHFR, DHX15, DHX40, DICER1, DIO3, DIPK1A, DKK1, DKK2, DLG5, DLL1, DLX5, DMTF1, DNAJB11, DNAJC1, DNAJC25-GNG10, DNAJC27, DND1, DNM2, DNMT1, DNMT3A, DNMT3B, DNPEP, DOCK4, DOCK5, DOHH, DPYSL2, DRAM1, DRD1, DRD3, DSTYK, DTD1, DTL, DUSP1, DUSP10, DUSP2, DUSP5, DUSP6, DVL2, DYRK1A, E2F1, E2F2, E2F3, E2F5, E2F6, EBP, ECHDC1, ECI2, EDEM1, EDN1, EED, EFNA1, EFNA3, EFNB1, EFNB2, EGFR, EGLN3, EGR1, EGR2, EID1, EIF3J, EIF4A1, EIF4A2, EIF4E, EIF4EBP1, EIF4G2, ELAVL1, ELAVL4, ELF4, ELF5, ELK3, ELMO2, ELOVL1, ELOVL6, EML4, ENTPD4, EOMES, EP300, EPAS1, EPB41L3, EPB41L4B, EPHA2, EPHA4, EPHA5, EPHA7, EPHB4, EPN2, ERBB2, ERBB3, ERBB4, ERBIN, ERCC3, ERCC4, ERF, ERGIC3, ERH, ERRFI1, ESR1, ETS1, ETV6, EYA4, EZH2, EZR, FA2H, FABP3, FABP4, FADD, FAIM, FAM117B, FAM135A, FAM13B, FAM177A1, FAM199X, FAM3C, FAM81A, FAM91A1, FANCD2, FANCG, FASLG, FBLN2, FBLN5, FBN1, FBN2, FBXO28, FBXW11, FBXW7, FEN1, FGB, FGF2, FGF20, FGF7, FGF9, FGFR1, FGFR3, FGFRL1, FHOD1, FIS1, FITM2, FLI1, FLT3, FMC1-LUC7L2, FMR1, FNDC3A, FNDC3B, FOS, FOSB, FOSL1, FOXA1, FOXC1, FOXD1, FOXF2, FOXJ3, FOXM1, FOXN3, FOXO1, FOXO3, FOXO4, FOXP1, FOXP3, FSCN1, FSTL1, FUNDC2, FUT4, FYCO1, FZD1, FZD3, FZD7, FZD8, G3BP1, G6PC1, G6PC3, G6PD, GABARAPL1, GADD45A, GALNT1, GALNT10, GALNT7, GATA4, GATA6, GATD3, GATM, GBP3, GCA, GCFC2, GCH1, GCM1, GEMIN2, GEMIN4, GEMIN8, GINM1, GJA1, GLCCI1, GLI1, GLTP, GLUL, GMCL1, GMFB, GMNN, GNAI2, GNAI3, GNPDA2, GOLGA5, GOLPH3L, GOLT1B, GPC3, GPD1, GPD1L, GPR137B, GPR160, GPS1, GPSM2, GRB2, GRIA2, GRN, GSK3B, GSN, GSTP1, GTF2H1, GTPBP8, H2AX, H3-3B, H3C11, H3C2, H4C1, HACE1, HADH, HADHB, HAL, HAND2, HAS2, HBEGF, HBP1, HCN2, HCN4, HDAC1, HDAC4, HDAC6, HDHD2, HEBP2, HERC6, HERPUD1, HES1, HGS, HIF1A, HIF1AN, HIPK2, HIPK3, HIVEP2, HK2, HLA-G, HMBOX1, HMGA1, HMGA2, HMGB1, HMGN2, HMOX1, HNRNPK, HOXA1, HOXA11, HOXA5, HOXA7, HOXA9, HOXB5, HOXB7, HOXB8, HOXC13, HOXC8, HOXD10, HOXD8, HPF1, HPSE, HRAS, HRH1, HSDL2, HSP90B1, HSPA14, HSPA1A, HSPB2, HSPB6, HSPD1, HSPG2, HTATIP2, HTR1B, HTR2C, HTR3E, ICAM1, ICOS, ID1, ID2, ID3, ID4, IFITM1, IFNB1, IFNG, IFNGR1, IFRD2, IFT38, IFT52, IGF1R, IGF2, IGF2BP1, IGF2R, IGFBP2, IGFBP3, IGFBP5, IKBKB, IKBKE, IL10, IL11, IL13, IL13RA1, IL18, IL1A, IL1B, IL1RN, IL2, IL32, IL6, IL6R, ILK, IMPA1, IMPDH1, IMPDH2, ING1, ING4, INO80C, INPP5D, INPP5F, INPPL1, INSIG2, IP6K2, IPO7, IQGAP1, IRAK1, IRAK2, IRAK3, IRF1, IRF5, IRS1, IRS2, ISCU, ISY1, ITCH, ITGA5, ITGA9, ITGB3, ITGB4, ITGB8, ITPR1, ITPRID2, JAG1, JAK1, JAK2, JAKMIP1, JARID2, JAZF1, JCHAIN, JMY, JUN, JUNB, KANK1, KAT2B, KATNA1, KBTBD2, KCNE1, KCNH1, KCNH2, KCNJ2, KCNQ1, KDM1A, KDM1B, KDM3A, KDR, KEAP1, KHSRP, KIF22, KIF23, KIF2A, KIT, KLB, KLF11, KLF13, KLF15, KLF2, KLF4, KLF9, KLHL12, KLHL20, KLHL5, KLK1, KLK10, KMT2A, KMT5A, KRAS, KRCC1, KRT19, KRT5, KRT7, KRTAP5-9, L1CAM, LAMB3, LAMC1, LAMC2, LAMTOR5, LARP4, LASP1, LATS2, LCOR, LDAH, LDLR, LDLRAP1, LDOC1, LEF1, LEFTY1, LEFTY2, LGALS3, LGALS3BP, LIF, LIN28A, LIN28B, LIN7C, LITAF, LMNB1, LMNB2, LMO2, LNX2, LPAR1, LPL, LRG1, LRIF1, LRP1, LRRC1, LRRC58, LRRC59, LRRC8D, LRRFIP1, LRRK2, LTB, LYPLA2, LYSET, LZTFL1, M6PR, MACC1, MAD2L1, MAD2L2, MAF, MAFB, MAGEA12, MAGEA3, MAGEA6, MAN1A1, MAN2A1, MAOA, MAP1A, MAP1LC3B, MAP2K1, MAP2K4, MAP3K10, MAP3K11, MAP3K12, MAP3K14, MAP3K2, MAP3K3, MAP3K7, MAP3K8, MAPK11, MAPK14, MAPK1IP1L, MAPK7, MAPK8, MAPRE1, MAPT, MARCKS, MARK1, MASTL, MATR3, MAX, MBNL2, MBNL3, MCL1, MCM10, MCM5, MCPH1, MDFIC, MDM4, MECP2, MED1, MED13, MED28, MEF2A, MEF2C, MEF2D, MEIS1, MEOX2, MEP1A, MERTK, MEST, MET, MGMT, MICA, MIF, MIS12, MITF, MKRN1, MLEC, MLH1, MMADHC, MMD, MMP1, MMP11, MMP12, MMP13, MMP14, MMP15, MMP2, MMP24, MMP3, MMP7, MMP9, MNT, MOAP1, MORC3, MPHOSPH9, MPL, MPRIP, MR1, MRE11, MRPL18, MSC, MSH2, MSH3, MSMO1, MSN, MTA1, MTA2, MTAP, MTDH, MTMR14, MTMR6, MTNAP1, MTOR, MTPN, MTX1, MUC1, MUC4, MXD1, MXD4, MYB, MYBL1, MYBL2, MYC, MYCN, MYD88, MYH1, MYH2, MYH4, MYH9, MYLIP, MYO10, MYO1D, MYO5A, MYO6, MYRF, MYRIP, MYT1, N4BP1, NAA15, NAIP, NANOG, NARS1, NCAM1, NCOA2, NCOA3, NCOA6, NCOR2, NDRG3, NECAP2, NEK6, NEK9, NES, NETO2, NEUROD1, NF2, NFATC1, NFATC2, NFATC2IP, NFE2L2, NFIA, NFIB, NFIC, NFIX, NFKB1, NFKBIA, NFKBIZ, NFYB, NFYC, NIBAN2, NID1, NIN, NIPAL2, NIPSNAP1, NIPSNAP2, NKIRAS2, NKRF, NLK, NME4, NOG, NOTCH1, NOTCH2, NOTCH3, NOTCH4, NPAT, NPC1, NPR1, NPTX1, NR0B2, NR1H3, NR1I2, NR2F2, NR3C2, NR4A2, NRAS, NSUN5, NT5C3A, NT5DC1, NTF3, NTRK3, NUMB, NUMBL, NUP93, OAF, OAT, ODF2, OLR1, OMA1, ONECUT2, OPRM1, OSBPL2, OSBPL8, OSGEPL1, OSMR, OSTF1, OSTM1, P4HA1, P4HB, PA2G4, PABIR3, PACRGL, PAK1, PAK2, PAK5, PALD1, PALM, PALS1, PAPSS2, PARD6A, PARP1, PARP16, PARP8, PAX6, PBK, PBLD, PCBP1, PCDH9, PCDHB10, PCGF5, PCNA, PDCD4, PDCD6IP, PDGFRA, PDIK1L, PDLIM7, PDPN, PDS5A, PEA15, PEBP1, PELI1, PERP, PEX11G, PEX7, PFKP, PFN1, PGF, PGM1, PGM2, PGRMC2, PHB1, PHC2, PHF10, PHKB, PHLPP1, PIAS1, PIAS3, PICALM, PIEZO1, PIGF, PIGR, PIK3CA, PIK3CD, PIK3R1, PIK3R2, PIM1, PITPNC1, PITX3, PKD2, PKIA, PKM, PKN2, PLA2G4B, PLAG1, PLAGL1, PLAU, PLEKHA4, PLEKHB2, PLK1, PLK2, PLOD3, PLP2, PLS1, PLXNB1, PMAIP1, PMS1, PNN, PNP, PODXL, POGK, POLE2, POLR2K, POLR3G, POM121, POMC, PON1, POU3F2, POU4F2, PPARA, PPARG, PPARGC1A, PPIF, PPM1D, PPM1F, PPP1CA, PPP1R13B, PPP1R13L, PPP2CA, PPP2R2A, PPP2R5A, PPP3CA, PRAP1, PRC1, PRDM1, PRDM16, PRDX3, PRDX6, PREX1, PRIM1, PRIMPOL, PRKAB1, PRKCA, PRKCE, PRKD1, PRKDC, PRKRA, PRODH, PROM1, PROX1, PRPS1, PRR15, PRRG4, PSAP, PSMD10, PSMD9, PTBP1, PTBP2, PTCH1, PTEN, PTGS2, PTK2, PTMA, PTMS, PTP4A1, PTPN1, PTPN12, PTPN13, PTPN22, PTPN9, PTPRD, PTPRF, PTPRK, PTPRN2, PTTG1IP, PTX3, PURA, PWWP2A, PXDN, PXN, PXYLP1, QKI, RAB11FIP1, RAB11FIP2, RAB14, RAB1B, RAB21, RAB22A, RAB34, RAB40B, RAB6B, RAB9B, RABEP1, RABGAP1L, RABIF, RABL2A, RABL2B, RACGAP1, RAD21, RAD23B, RAD51C, RAD54L, RAF1, RALA, RAN, RAP1A, RAP1B, RAPGEF2, RARG, RASA1, RASD1, RASGRP1, RASSF2, RAX, RB1, RB1CC1, RBAK, RBFOX2, RBL2, RBM47, RBM8A, RBMXL1, RCOR1, RDH10, RECK, RELA, RELN, RERE, REST, RGS2, RHEB, RHOA, RHOB, RHOC, RHOG, RHOT1, RIDA, RIN2, RNASEL, RND3, RNF138, RNF149, RNPEPL1, ROBO1, ROCK1, ROCK2, RORC, RP2, RPIA, RPS6KA1, RPS7, RPTOR, RTCA, RTKN, RTN4, RUNX1, RUNX3, RYK, S100A9, S100B, S1PR1, SATB1, SATB2, SCARB1, SCRIB, SDC1, SDC4, SDCBP, SDCBP2, SEC11A, SEC24D, SELE, SENP8, SERBP1, SERP1, SERPINB5, SERPINB6, SESN1, SET, SFPQ, SFRP2, SGK3, SGPL1, SH2D4A, SH3GL2, SH3PXD2A, SHC1, SHLD2, SHTN1, SIAH1, SIRPA, SIRT1, SIX1, SKAP2, SKI, SLAIN1, SLC15A1, SLC15A4, SLC16A1, SLC16A10, SLC17A5, SLC22A5, SLC25A23, SLC25A30, SLC2A3, SLC2A4, SLC30A7, SLC35A1, SLC35B3, SLC35F2, SLC35F6, SLC38A1, SLC3A2, SLC44A1, SLC45A3, SLC50A1, SLC60A2, SLC7A1, SLC7A11, SLC7A5, SLC7A6, SLITRK1, SLPI, SMAD1, SMAD2, SMAD3, SMAD4, SMAD5, SMAD7, SMARCA4, SMARCB1, SMC1A, SMCO4, SMO, SMOX, SMYD3, SNAI1, SNAI2, SNCA, SNU13, SNX19, SOCS1, SOCS2, SOCS3, SOCS4, SOCS5, SOCS6, SOCS7, SOD1, SOD2, SOD3, SOST, SOX2, SOX4, SOX5, SOX6, SOX9, SP1, SP3, SP4, SPARC, SPDEF, SPDL1, SPI1, SPP1, SPRED1, SPRING1, SPRY2, SRC, SRF, SRGAP1, SRSF1, SRSF10, SRSF11, SRSF9, SRXN1, SSX2IP, ST14, ST18, STAM2, STAT1, STAT3, STAT5A, STK3, STK4, STMN1, STOM, STRADB, STX10, STX11, STX1A, STX2, SUCLG2, SUFU, SULF1, SULT1A1, SULT1E1, SUZ12, SWAP70, SYNGR2, SYPL1, SYT1, TAB2, TAC1, TAF10, TAF12, TAFA1, TAGLN2, TAP1, TARBP1, TBC1D1, TBC1D2, TBCA, TBK1, TBP, TBX19, TBX21, TCEAL1, TCF12, TCF4, TCF7L1, TCL1A, TDG, TDP1, TEAD1, TENM2, TET1, TEX261, TEX30, TFAP2C, TFAP4, TFDP2, TFPI2, TFRC, TGFA, TGFB1, TGFB2, TGFBI, TGFBR1, TGFBR2, TGIF1, TGIF2, THBS1, THRB, TIA1, TIAM1, TIMELESS, TIMP1, TIMP2, TIMP3, TJP1, TJP2, TLCD3A, TLE1, TLN1, TLN2, TLR2, TLR4, TM6SF1, TM9SF3, TMBIM1, TMC7, TMED7, TMEM109, TMEM14A, TMEM184B, TMEM248, TMEM263, TMEM88, TMEM9B, TMOD3, TMSB15A, TMSB4X, TMT1A, TNC, TNF, TNFAIP1, TNFAIP3, TNFRSF21, TNFSF11, TNK2, TNPO1, TNRC6A, TNS4, TOB1, TOB2, TOM1, TOM1L1, TOMM20, TOMM22, TOPORS, TP53, TP53BP2, TP53INP1, TP63, TP73, TPD52L2, TPI1, TPM1, TPM4, TPPP3, TPRG1, TRA2B, TRAF6, TRAPPC3, TRIB1, TRIB3, TRIM14, TRIM2, TRIM29, TRIM71, TRIP11, TRMT13, TRPS1, TSC22D3, TSC22D4, TSG101, TSHZ3, TSKU, TSPAN14, TSPAN15, TSPAN4, TSPAN6, TSPAN8, TSPYL2, TTC8, TTF1, TTK, TTYH3, TUBA1A, TUBB3, TUBB4B, TUBB6, TUSC2, TWF1, TWF2, TWIST1, TWIST2, TXNIP, TYMS, UBAP2, UBE2I, UBE2Q1, UBQLN1, UBTD2, UBXN1, UCP2, UGDH, UGP2, UGT2B15, UGT2B17, UGT2B28, UHMK1, UHRF2, ULBP2, UNG, UPF2, UQCRFS1, USF2, USP1, USP18, USP46, USP48, USP49, UST, UTRN, UVRAG, VAC14, VAMP2, VAMP3, VAV3, VCAM1, VCF1, VCL, VDR, VEGFA, VEZT, VHL, VIM, VKORC1, VMP1, VOPP1, VPS18, VPS26A, VPS35L, VPS37C, VPS45, VPS4B, VSNL1, VWCE, WASF2, WASF3, WBP1L, WDR37, WDR77, WDR82, WEE1, WIPF1, WNK1, WNK4, WNT1, WNT10B, WNT3A, WNT4, WNT9B, WT1, WWC1, XBP1, XPNPEP3, XPO6, YAP1, YBX1, YES1, YWHAG, YWHAZ, YY1, ZAP70, ZBED3, ZBTB10, ZBTB18, ZBTB20, ZCCHC24, ZEB1, ZEB2, ZFP36, ZFP36L2, ZFP91, ZFPM2, ZHX1, ZIC3, ZNF148, ZNF217, ZNF264, ZNF395, ZNF513, ZNF559, ZNF561, ZNF611, ZNF652, ZNF763, ZNF790, ZNF804A, ZNFX1, ZYX
